Paper: PMC3973748
Gene lists read by software from the paper's tables and supplementary files (Rummagene). Names were converted to human gene symbols, whatever the organism studied; row order is not kept.

Column: 1471-2407-14-221.nxml--Gene
Caption: Approximately 20-25% of familial breast cancers can be attributed to a germline mutation in BRCA**1**  List of genes included in the Breast and Ovarian Cancer Predisposing (BrOCaP) gene panelPTENRAD50RAD51CRAD51DSTK11TP53XRCC2
Genes (9): ABRAXAS1, ATM, BARD1, BRCA1, BRCA2, BRIP1, CDH1, CHEK2, EPCAM

Column: 1471-2407-14-221.nxml--Gene_1
Genes (9): MLH1, MRE11, MSH2, MSH6, MUTYH, NBN, PALB2, PMS2, PPM1D

Column: 1471-2407-14-221.nxml--Gene_2
Genes (7): PTEN, RAD50, RAD51C, RAD51D, STK11, TP53, XRCC2
